Paper: PMC5978228
Source: Rummagene, which extracts columns of genes from supplementary tables. Genes are given as human symbols even where the study used another organism, and not in the table's order.

Column: materials-11-00851.nxml--Data_Set
Caption: concentration by C 1s, O 1s, and F 1s peak fitting are shown in **Table 3**  C 1s peak fitting result for NP, NP-PTFE10, and NP-PTFE20C–C/C=CC6C7C2C3C4C5
Genes (6): C2, C3, C4A, C5, C6, C7
